Source: Rummagene, which extracts columns of genes from supplementary tables. Genes are given as human symbols even where the study used another organism, and not in the table's order.

Genes (60): PPP3CA MYD88 PPARG MMP14 NPPA NME2 SFRP1 CEBPB IL20RB RUNX1 PARP14 KCNN4 EFNB1 S100A14 FOXJ1 CLEC2B TAP1 LDLR EFNB2 IRAK2 UBASH3B TNFRSF21 PSMA6 TMEM176B INHBA GNAS ITGA2 COL17A1 DDX60 RIPK2 DNASE1 LRRC14 SH3KBP1 TMEM176A GNL1 BIRC3 GBP1 ANO6 RSAD2 CAV1 EZR CLCF1 ECM1 SOX9 PSME1 ANXA1 FOXC1 SPPL2B ACTR2 DTX3L PSMB9 MMP28 IFI16 IGFBP2 KITLG BCL10 BTNL9 HMGB2 IFITM1 NRAS
Column: JCMM-26-1540-s001.docx-0-Table_S3_Univariate_Cox_regression_analysis_of_immune_genes
Caption: genes were indeed strongly associated with the prognosis of patients with pancreatic cancer (Table **S3**)  Table S3  Click here for additional data file

Paper: PMC8899166
